Paper: PMC6608601
Source: Rummagene, which extracts columns of genes from supplementary tables. Genes are given as human symbols even where the study used another organism, and not in the table's order.

Column: Data_Sheet_1.docx-0-Gene_target; Data_Sheet_2.xlsx-S4_Paste_raw_CT_data_here-Unnamed_2; Data_Sheet_2.xlsx-S5_Risk_score_Calculation-Unnamed_2
Caption: (Darboe et al., 2018) was measured using commercial TaqMan primer/probe sets (Thermo Fisher Scientific; **Supplementary Appendix A1**)  Genes and primer-probe IDs of transcripts in the ACS CoR 11-gene signature  Click here for additional data file
Genes (18): GBP1, GBP2, CSDE1, TPM3, SERPING1, TRAFD1, CYTIP, CDC42, SCARF1, STAT1, TMBIM6, TAP1, BATF2, GBP5, USF2, GRK2, ETV7, ACTR3
